Paper: PMC4868674
Source: Rummagene, which extracts columns of genes from supplementary tables. Genes are given as human symbols even where the study used another organism, and not in the table's order.

Column: oncotarget-07-5110-s002.xlsx-Genome_sequencing-Hugo_Symbol
Caption: normal and metastatic tumor DNAs from a melanoma patient and identified their somatic mutations (**Supplementary Table 1**)
Genes (2131): TDRD3, MARCO, SLC32A1, GRK6, NINJ1, CDHR1, RTN1, ZGLP1, GMFG, DPP6, FHIP1B, CTNNA2, LGR6, C3, PLXNA4, QTMAN, CHSY1, NHLRC3, P2RY12, ANKK1, PCDHA3, RAPGEF6, ELOVL7, ERLIN2, DOLPP1, PEG10, SLC9A2, OR2T12, KIF21B, FAR1, TCHP, OR5I1, OR4N4, BCLAF3, CORO2A, DAGLA, WFIKKN2, GP2, ZNF621, PTCH1, SIRAL2, EPHA7, CDH3, KIF18B, ZNF233, SV2B, HMGN4, CD1D, TNFRSF10D, SLC15A2, VPS41, RAD54B, EFCAB3, STXBP4, MAPKAP1, FAM117B, UCHL1, LRRC4B, RNGTT, KERA, LYPLA2, UPK2, UFL1, ZNF142, CCDC136, CCDC150, SOCS7, KCNJ9, LRP1B, OR10A5, PDE7A, NSD2, MGAT1, SYCP1, BCL2L14, CLRN1, SPINK5, SLC22A25, EFCAB6, LTBP2, OTX2, SCN3A, SETBP1, CD1C, C7orf25, MED15, MAGEB4, OR10Z1, LRRIQ4, TMEM68, IGSF10, PPP1R36, ADCY7, DZIP1, SNRPA, ADARB1, OR10G4, MAGI2, GCLM, SLC35F2, ACSM6, HYDIN, MNDA, HS3ST1, DOCK9, LANCL2, RNF157, SYBU, TMCC3, OR1N2, ARHGEF7, SLC25A35, ERCC4, LGMN, FYB1, FAAP100, SNRPD3, PLPBP, HOXB5, GRIK2, LMLN, MKRN1, AADACL3, OR4K17, CPNE2, CYP2C9, MMP17, A2ML1, MAT1A, ZBTB11, ABCB4, IGSF9B, ENTPD4, CYP21A2, MYOCD, DNMBP, NRG2, UTP23, ATP8B4, CNTN6, STRN, FAT3, ZNF391, COG5, CDK12, RGS22, CXCL9, ATP5MJ, ERBB4, RERE, BAAT, UTP11, CAMKV, HNRNPUL1, ADM2, SYT12, KHDC3L, SMPD3, NRXN3, GPR35, KCNB2, BPIFB2, UTP4, SEL1L3, HCAR1, SCLY, G6PC3, ANXA13, CDH22, NUCB1, PDK4, CEP290, LRRC55, CACNA1D, MLLT6, TAS2R7, RNPS1, FER1L5, PAXIP1, CCNF, PXDNL, DYNC2LI1, NRG1, SCN1A, KRTAP4-4, OR51E1, PTPRT, FBXO41, FGD5, MME, ZNF572, SLC8A3, HEPHL1, H1-7, RGS9, CR2, COL22A1, CD33, PCDHA7, ZC3H7B, MYO18B, FLG2, ATP13A5, ZNF98, NCKAP5L, TSLIG3B, SLC35G1, ANKRD29, TTYH3, SPTBN5, GSPT1, RYR2, KANSL1, CFAP92, RABL2A, NTRK2, LHX1, NOD2, PCDHGA3, BARX2, GGT6, OR51G2, TACR1, TMEFF2, FAT4, ANPEP, F8, MS4A6A, SPTLC3, MYPN, LILRB1, LGSN, ANTXR2, MED27, LOXHD1, MYH8, OR4K1, CLN3, RASSF8, TMEM86B, MEA1, TIPRL, IL17RA, ZNF292, SLC8A2, CYTH4, ENPP1, MICAL2, USP43, TMEM128, DNAH9, GLS, ZNF19, ZNF267, EIF4E3, TRPV4, OR2L13, PRSS16, SUCLG2, NPSR1, SLC26A1, SLAMF6, POU4F1, MASP1, SH3YL1, NOS1, ITGAM, CUTA, SAXO2, SNX10, UGT2A3, OR2F1, PSG1, GNAI2, DDX23, G3BP1, SIGLEC5, DPYD, FBLN5, KIAA1671, CBLL1, BMX, ZNF562, RAPGEF4, KLHL28, KLHL32, KRTAP5-10, IL18R1, CSMD2, SLC41A1, VXN, PPP1R3A, OLFM1, MARCHF6, ADGRD1, OR52J3, NT5C1B, MPV17, ZNF215, NUP133, TMPRSS6, STX11, TMOD3, ZNF716, AARS2, ABCA6, BEND4, TCAF2, C10orf67, SLC13A4, GIMAP8, DMKN, COL6A6, ANKRD27, POMGNT2, NCR3, PMEPA1, EGFLAM, FOXH1, PPL, ZNF490, RNF121, GRIP2, ROBO3, FRAS1, COL5A2, NKX2-2, PRIMA1, EFHC1, EHD3, FBXO3, VPS11, ANKRD30A, PNCK, GPM6A, PRRG2, QSER1, CD1A, OR51L1, IL18, PHLDB2, TGFA, PHTF2, PVRIG, GFI1, GTF2E1, SNX13, PLEKHG5, BDKRB2, SGPP2, SDK2, ATCAY, ZNF695, PRKAA2, FGR, SORCS3, GALNT14, SNTB1, OR6C70, SNX27, CACNB2, CCT8, NCK2, KLRF1, RYR1, BBX, SLC6A17, OR5D16, OR52N4, ABCB5, C1orf105, PDE7B, PRB3, TMEM63C, SLC6A11, POTED, INSRR, PPP1R16B, TBC1D5, EXOC4, RRP12, RGS7, LRRN4, LILRB3, GLCE, PCDHB4, ZNF99, OR8D4, DGKK, SHOX, CORO2B, TNFRSF10B, ZNF214, UGT2A1, SLC22A2, SI, BMP7, BRPF1, CEACAM5, MOBP, NEDD4, MTMR9, TSLIG3C, SNX14, AMER3, HSD3B1, KIF26A, MRPS25, UROC1, ABCA12, ERC2, MRPL27, NANOS3, PCDHB5, MED13L, CUEDC1, OR2H1, NLRP5, EXOSC9, RBM47, RPS3A, LUZP2, DCDC1, ANKS1B, TAF1L, APOBEC4, GALNT13, GIPC3, C8orf58, CCL22, ATP8A1, NNMT, KCTD21, LIN7A, KIF14, CSPG4, RP1, CYP11B1, RREB1, ADGRF4, KIRREL2, AHCTF1, OPA3, ABLIM2, XPO7, CELF5, PSG9, MAEL, GSDMA, ADAM7, CNGA4, SUMO1, VWC2L, DNAJC2, NDUFS2, LSAMP, DNAH2, PPIL6, TDRKH, CHRM4, PLPPR1, EPYC, NDRG4, OR2T6, ABCD2, PRDM5, EFNB2, ICE2, SLC22A3, SIGLEC12, GPT2, KIF5A, NF2, RANBP10, TRPC4AP, GRID2, NTNG1, SOS2, ACY1, TAFA2, ZNF592, ADAM29, ANO4, TTLL1, S100A7A, NAMPT, SLC13A1, ABI3, SLC47A1, GRIA3, KCNMB2, SERPINB11, MMP11, NLRP11, RBM4B, ABCC3, DYNC1LI2, OSR1, SLC5A12, OR5H14, TMPRSS3, EIF3B, SRP19, CERKL, LNX1, PIWIL2, ORC2, MOCS3, ZIK1, CRTC1, EBF1, CEP68, SERPINB4, GPRC5B, CUL4B, ARAP2, VPS52, UGT2B4, DLGAP5, ZFR2, ABCA8, RAPGEF5, PTCHD4, GABRA5, RASGEF1C, ZNF385D, MORC4, SYNE1, SLITRK3, PID1, TMEM108, CYFIP2, STATH, ZFHX4, PRRC2B, GNAT2, GRIK3, DOK6, SMARCC1, PTPRN, ARMC5, ODAD2, C4orf17, SATB2, CLEC5A, TCP11, JADE3, OGT, CCDC69, USH2A, GABPB1, GDF2, GDPD4, TMEM164, SPHKAP, PENK, EREG, PLCH1, VOPP1, PCID2, PCSK2, TSKS, NEB, PAFAH1B1, MYT1L, OR10S1, CMTM6, UGT3A1, CACNA1E, NYNRIN, USP44, RTL5, UNC13D, TRIM10, OR11L1, BPIFA3, GCH1, RAD51AP2, SLFNL1, PLAGL1, OR2M7, TMEM132D, DCAF4L1, CCDC141, EFCAB14, CNTNAP5, PPP6R1, HTR4, CFAP96, DOCK6, FYB2, KRTAP12-1, TBC1D4, ANAPC1, CORO1C, LYZL6, ZNF804A, AP2A1, OR3A2, DNAH6, ZMYND19, CDO1, SDCBP2, GRB7, IL7, REEP4, XIRP2, TLR5, VCAN, NMRK2, EPHA8, SLC16A7, INO80C, MISO1, TUT4, NSG1, SLC2A3, CLEC12A, PCDHB3, C2orf15, BAZ1B, TRIM3, COL21A1, ATP2B3, BSDC1, PLCXD3, CACNA1A, DPP10, SCLT1, AMER1, ROBO1, FPR1, PDGFB, GABRB2, TACC2, RRM2B, FCRL4, UGT1A5, MAST3, KLK7, ZNF561, DNAH7, KCNQ3, IFT172, TNS4, PLK1, AIRE, PPP2R2A, HTN1, KIAA1614, MYO1C, MMP16, HABP2, ARHGAP33, CCDC73, RNF144A, PTK6, TPD52L2, SAMM50, ZNF540, BPTF, C2orf66, SEPTIN14, PLVAP, COL5A3, ZNF765, NKX6-3, EPHA6, CPNE6, UNC13A, DUSP5, F13B, CRIP3, PTRH1, IMPDH1, AGBL4, PRR23A, KY, EIF3F, ZBTB20, KRTAP26-1, PCBP4, NLRP2, NMNAT2, RORC, LRG1, PACS1, LAMA1, KLHL36, BSN, OR5T3, CYB5R3, SCN3B, CENPF, KRTAP5-8, MAP2, SLC24A3, CCT3, SCARA3, GSDMC, MTO1, LRRC26, DPY19L2, CREBBP, GAD2, TAS2R41, MUC6, ZNF471, NR1D2, SRGAP3, PCDH1, TOX2, PKP2, TMEM156, CYP19A1, OR4S2, HEMK2, NT5DC3, ADGRF3, SLC44A4, AKAP6, HIVEP2, GPRC6A, MSRB3, KRTAP9-9, RAG1, PPP1R3B, NOVA1, RD3, SHROOM3, CNTN2, UNC5D, VIRMA, GOLGA8A, PTPRE, CFAP54, DUXA, MYO5B, PTPN21, ZNF268, TAFA4, STRBP, PHLPP2, TPO, MGLL, SAMD4A, INSR, SERPINI2, LY9, PLAAT5, MRRF, CNR1, TRPS1, CCDC152, SYT11, OPRL1, MEGF11, KRT8, PPP2R3B, METTL3, FER1L6, MLIP, PTPN23, MMP27, NCAPG, CEPT1, SLC3A1, DNAH10, FTSJ3, DAB1, NSL1, PDCD1, ACOXL, SLITRK1, C10orf90, CBFA2T3, FAF2, PPP1R1B, GJC1, ENOX1, CPXCR1, ATP5PO, ADAMTS9, MIDEAS, DENND2A, C16orf78, BLK, TRIM14, AOX1, GBA1, DHX38, LRP6, ATF6, RDH13, TMEM182, NCKAP5, ERBB2, SLC20A2, FOXO1, ARFRP1, CAPS2, KIF23, MICOS10, MORC1, PRG4, STAB2, IKZF2, KCNJ5, ENOSF1, CCDC88C, GABRB3, TIFAB, RSPH10B2, ITM2C, ZC3H7A, ABCA3, MAOB, ADGRE3, ASB15, UGT2B11, CCDC74A, ANKRD6, KLHL25, CALHM5, CHML, EBF2, ZNF23, MRPL54, PAGE5, CELF3, OR4C13, SDK1, OR7D2, CEP350, IGF1, COG2, MYT1, TPTE, TNPO3, KMT2A, MAGEC2, MKLN1, MOV10L1, MYH7, PCDHB9, TAC1, PTGIS, CNTNAP4, SPATA22, FMN1, FLAD1, KIF3B, FCAR, NOL4, PTPRB, PCDHB13, CYP4F12, BACH2, TRIML1, PAN2, CATSPERT, UTS2B, GCSAML, NR3C2, DSCAML1, NCOR2, EML6, ZDHHC18, OTUD7A, SLC39A14, CCNA1, AGFG1, SPRR2D, VWF, OR5D14, ONECUT2, PPARGC1A, HERC2, GALNT3, ETS1, TMEM132B, EYA1, AKR1C2, SEMG2, ANK1, FLNB, LCE1A, ATP2C2, HDAC8, VRK3, POR, SIAH3, PWWP3B, ZSCAN5B, OR2L3, VWA3B, G6PC1, OR5B17, PIP5K1C, P3H2, VWA5A, SLC12A5, IFT74, CASP14, IL2RB, FRG2B, PCNX2, A4GALT, JRKL, TRIM69, SYT4, OR4K14, NLRP13, ADH4, TCP11L2, KRT222, ENPEP, NR3C1, MAPK8IP1, SHOC2, DOK4, PPP4R4, SERPINA3, TMEM44, TENM4, ZNF12, THSD7B, C4BPB, RNF6, SLC17A3, DSTN, PSD3, RPS10, NCAM1, TC2N, UBE4B, SYT1, PSMF1, ATP1A4, NXPH2, CFAP58, DDX3X, ZNF264, SCNN1G, DRC1, MAP3K7CL, CYP2B6, XPO5, CABP7, LRRC3B, PCDHGB2, PAPPA, KRT6C, SMAD3, HDLBP, CREB3L1, CHD6, ECE2, HDX, NALCN, OR4Q3, BTBD3, HLA-DRB5, SLC22A24, KRT74, CACNA1C, CDH8, FMO2, ACOT8, CCNB3, FYTTD1, KLHL42, ASTN2, STAT4, ITGA7, DPYSL5, PTBP1, PLB1, NXPE4, LRIG1, PDE4C, CTDSP1, IL2, ALOX15, MPP7, CFAP251, KLHL4, DDX52, ANK2, CELF1, ADGRG7, GIMAP6, MTMR8, PBLD, NLRP7, KCNU1, TDRD9, ZNF22, SIPA1L3, C8orf34, FAM47A, NAAA, DNAL1, PEG3, PCDHGA2, CUX1, SMIM20, OR8B12, CLCN7, LRRC31, BAIAP3, OPALIN, CASP2, PDGFD, DESI1, TLR1, CCSAP, NTN4, ITGA11, RALGPS2, YPEL4, PLXNA1, IL36A, BRWD1, TMEM82, COL5A1, NEUROD4, GNGT1, ZNF618, LLGL1, KREMEN1, AKAP9, TSPAN19, ATRNL1, TVP23A, ZNF467, SERPINA4, PFKFB2, THTPA, CCNC, TRIP4, CPA3, ZNF329, TTLL2, NRK, TCF4, CABS1, TCF20, PRR21, VIPAS39, MYO19, SLC9A4, MGAT4A, CBLN4, NIPSNAP3B, SEMA4F, SLC6A1, KCNA6, ABHD12, UQCRB, RUBCN, ATP6V0D2, SLIT2, TRHR, ZNF112, GBP1, RPA2, ATP8A2, RNF183, IFNA17, EXOC8, ASRGL1, SEPTIN12, IFNA4, POTEF, LETM2, OR9A4, CEP72, NCAPD3, ZNF615, OR52N2, OR52E6, ADAMTS18, SLCO1A2, LMF2, FLNC, MYH6, SYT10, RTBDN, GLRA2, PSKH1, OR2T10, MYSM1, SPICE1, KCNH2, CDC5L, DNHD1, OLFML3, LRATD1, CMAS, COL4A5, ARHGEF5, RPP14, NAA30, TMEM132C, PGLYRP3, SERPINB13, RHBG, KPTN, PI15, SPIC, LAMB3, HRNR, OR2M2, MOAP1, ITGA9, TM4SF18, PDE2A, LYRM2, GADD45GIP1, CES5A, OR51I2, GZF1, MCPH1, PRKCZ, GREB1, CLVS1, MAB21L2, FCRL6, CHRM3, ZNF335, SPATA31H1, HYAL4, MUCL3, DNAH5, DIS3, PEX26, DCP1A, INMT, UBR7, SLC38A4, CYP26B1, UGT2B28, DIO2, FABP6, HDC, PDE6B, HK2, TLK1, POTEE, IQCH, TMEM200A, LMO7, DLG2, SCP2D1, PAX6, C7, CCDC93, ZNF28, ARHGAP44, BOLA2, NR2E1, TRRAP, MTFR2, CCDC85C, IL1R1, RAI1, METTL17, CASP8AP2, CX3CR1, PLAC8, SSX2IP, NAP1L3, PHB2, BET1L, TSHZ3, TMEM170B, ZNF652, TPCN1, MGAM, MEGF10, CACNA1F, PCLO, CFHR5, TNKS, GALNT10, VPS36, PTF1A, OR5L1, SPACA7, TLR4, TNFRSF10C, TTC19, TSPAN8, LGALS14, LCT, SHISA9, SH3GL3, TMEM250, GALNT16, FAM194C, CACNA2D4, OR2M3, PDE8A, NLRC5, ZNF804B, CACNA2D3, S100A7, SMC5, WNT8A, RPS27, PKD1L2, MC2R, PSG7, HTR1E, MGAT5, GPD1L, LRFN5, STC1, USP15, GBA2, SLC34A2, TNPO1, PTEN, PLD4, GPR83, PEX16, ZBTB49, FLT3, TAOK2, DNAH1, ATP6V1E2, KRTAP5-5, GALNT6, GNA14, ZNF263, IFI35, SNAP25, MTUS2, RIMS2, ZGPAT, CCHCR1, SERPINB7, FHIP1A, FAM9C, PP2D1, LALBA, LMOD3, NUDT18, IRAK4, C1orf116, CLIC6, KCNAB1, BLNK, KRT38, XDH, WNT10A, ALPL, KRT13, TPCN2, ITPRIPL2, ABCG8, ZNF654, GPATCH2L, CTNNA3, PER1, SPAG16, CNOT9, OR1M1, NAV3, KLHL6, PRTG, CTTNBP2NL, IRF8, SLFN12, DIPK2B, MAGEA10, EDAR, ZNF799, KLHL26, RTL10, OR51A7, NEDD9, CARD11, VPS16, MTMR14, PCDH15, PLIN2, APOB, ZNF318, IRS2, COL27A1, THAP2, MYH4, USP17L2, ADAMTS20, CLEC18C, HECW1, C15orf40, DQX1, DCANP1, CATSPERG, CHTOP, POLE, SH2D4B, FAM135B, MCCC1, AK9, PABPC4L, OR8B4, H2AC8, BCL7C, TIE1, C9orf43, TRPM3, NHLH1, SCN7A, NDN, TSPEAR, SPMIP2, NANS, RAP1GAP2, KLF8, TUB, SPIN1, PRKCD, RSF1, ABCA4, TOPAZ1, THBD, SEC16B, BCL6B, RGS19, MTARC2, RBM20, ZPLD1, TTN, RCAN2, DNAAF6, F5, CGREF1, SVEP1, OR5H15, BEST3, USP48, F13A1, USP34, ADD2, DOCK5, DOCK4, RGL4, OR1J2, DUOX2, PLG, PRR5-ARHGAP8, MTMR3, ZNF536, ITLN1, LRRN3, RASGRF1, GLP1R, AQP4, KIF5C, ZCCHC14, MTNAP1, LRP2, CLN6, DYSF, MAU2, SACS, MUC17, MALSU1, ISM2, PARP4, PARG, OR5P3, LRRFIP1, PCSK5, EDN1, QSOX1, SNRPN, BACE1, FRMD4A, GRIN2B, SPTB, SEMA6D, RND2, TMEM151B, VIL1, MATCAP1, C1QTNF8, NXF1, TAP2, SLCO6A1, RGS6, NAV2, B3GALT1, PARVB, MARCHF3, RETNLB, SAPCD2, PILRA, ERCC5, KIAA0319, PPM1F, NRIP1, IQCJ, FBN3, NFXL1, RSPH6A, LCOR, INO80E, CNTN5, ATR, RHBDL2, PADI2, HIC2, SLC26A9, SLC7A9, SRD5A2, KNTC1, HOXC11, TRIM9, TSSK1B, OR7E24, MED6, PLCB4, ST8SIA3, NALF1, PNMA5, NUP210, LMOD1, ELAPOR2, ACSM2B, EML1, THRB, VPS13A, TMPRSS13, TAS2R16, GMEB2, NUP107, PTCD2, EMB, TBC1D28, STAP2, DPEP2, ZNF578, NPTX2, SLCO1B1, BFAR, LPAR4, CEBPA, NLRP3, STON1-GTF2A1L, ROS1, MRPS34, AIMP1, ARSF, RNF20, RAG2, MCHR2, SNX1, SETD1A, TRPC6, MYLK3, CD209, COL9A1, GFRA1, SACK1A, DBF4B, MDH2, ANGPT4, BRPF3, DENND5B, LAMA3, PDE1A, ZC3H11D, ITGA4, UNC13C, UBN1, ERG, UBE2O, SOX6, EXTL3, CRISP2, OPRK1, SCARF1, FSIP1, CATSPERB, ZW10, SCN9A, CHST1, DHRS7C, FRMPD1, SPTBN1, SELENOP, HHLA2, ATXN1, SNRNP200, NDUFV1, OR5H6, ATRN, PRKAB2, HVCN1, BRINP3, HORMAD2, CCDC33, LAGE3, GK5, REG3A, KCNH5, RBM19, TNFSF4, ETV6, COL6A3, UCP2, PVALB, AKR1D1, RBMS3, PLOD2, COL4A3, IL36RN, VSIR, HERC1, CRTC2, AIF1L, DBNL, HSPB7, TSBP1, KIAA0040, SEC16A, ARHGEF12, CYP2A7, SON, TARBP1, RPN2, PPDPFL, RABL6, ABCC6, OBSCN, OPCML, CDH6, ISL1, TBC1D1, PALS1, GPR52, UGT1A4, RDH5, SH3TC1, SHISA3, CAPN14, FABP12, GNAO1, CFAP100, SDR42E1, TECTA, RBFOX1, CFB, CRHR2, TTC9, ACTRT1, NISCH, ZFHX3, TIGIT, KCND2, ZNF208, SLC52A1, ADAMTS6, OR5P2, SEMA6C, PTGER3, C11orf58, CA2, MECOM, LRRC56, SCN11A, WDR91, SPATS1, DENND2D, SLC35F6, TRIM29, OR2B6, RALYL, ZC3H18, P2RX1, SLC17A5, DHX30, GLRB, TAS1R2, SLC22A23, FILIP1, CYLC2, ZNF207, GRIN2A, IL18RAP, IL2RA, TICRR, FAM47C, DCC, CDCP1, UBE2I, ANGPT1, CARD9, RBL1, SLC13A5, IFTAP, CORO7, GPATCH1, HEATR3, CYP4F3, UBE3D, MYH1, ZSCAN5A, SARS2, CREB3L2, NREP, HDAC5, TP63, CSMD1, CTDSPL2, ABCC4, SAMD9, CUZD1, PPP2R5B, MAPK4, DLGAP3, ZNF69, CHMP1A, LYVE1, SPACA1, CYP4B1, IL17RD, HOXD4, DMRTA1, XKR9, POU2F3, SH3BGRL2, ZDBF2, LRPPRC, DCLK3, SH3BP4, DYNAP, GRN, BCKDHB, ZNF285, RSPO4, GATAD2A, NIPSNAP1, OR4C15, SMARCA4, TRIM5, HLA-DRA, MYO1F, THOC2, MAP3K13, COX6C, TLL1, RAD18, COL4A6, CDH5, DMAC2L, MRPS22, NEXMIF, GOLIM4, GPR15LG, CCBE1, PTPRN2, KPNA5, SLC30A8, ASH1L, TPM1, FHOD3, UAP1, ASS1, MKI67, NVL, POLR1G, SMARCB1, PPP6R2, IZUMO1R, LRGUK, GALNT17, SLC25A22, MYH10, NDFIP2, MCFD2, PRKCB, CST9L, KCNQ4, LRRC4C, KCNJ15, SHANK1, MN1, STX1B, ZNF234, ESRRG, FAM114A2, CFAP418, PTPRO, DZIP1L, PANX1, POU5F2, PLXNB2, EML3, TP53I11, SHANK2, CHD5, NTMT2, SCN4B, PCBP3, BTNL8, ASNSD1, ARNT, MRGPRE, SP4, TNFAIP3, EPC2, SVOP, PAX9, ZNF366, FBXO32, AHNAK, ADAMDEC1, IGSF21, MAP4, ADGRF5, ZNF516, FGB, MEFV, DISP3, SP140L, SYNGR3, FIBCD1, TRAPPC9, TMEM201, IGFN1, SLC22A15, GABRA2, KALRN, DZIP3, MYCBP2, CACNA1G, OR1L1, SYNE2, NRXN1, ADAMTS10, CALN1, KCNJ1, ALOXE3, STK31, TUBGCP5, DNAJC5B, OAS1, CFTR, PTPN3, ATL1, HMGCLL1, OR4C12, STIMATE, ADAM33, MS4A10, ZNF880, SH3PXD2A, HINFP, MUC16, SIGLEC1, SLC4A10, DGKI, GATD1, TTC32, UBN2, GPRC5A, SPMIP9, NBEAL1, KDM5B, PLCE1, FLG, SORL1, OR8K5, PARD3B, DSC3, DZANK1, FAM184B, OR51M1, CEACAM7, CUX2, UQCC1, SLC35D1, ZNF331, USP19, ST14, ASGR2, WDR81, C2CD2, ZMAT4, WWP2, COL28A1, CDK8, SDR16C5, OR51F1, IDO2, ITGB5, TMEM38B, OR2T27, DKK2, REST, MS4A7, MACROH2A2, CCL16, DMXL2, ADCY8, PDGFC, MTA2, ATP6V1A, DSC1, COL3A1, TTC23, CA10, OR6M1, DNAH11, MAPKAPK3, MAN1A1, PSMA1, ZNF229, TBXAS1, KBTBD6, ADAMTS12, MGP, AP1B1, THEMIS, CPSF6, IQGAP1, LONRF2, MADD, EPCAM, CASZ1, ENPP4, CWH43, SPATC1L, ATP1A2, TRPV5, CIMIP5, EPB41L1, NPNT, NTRK3, FREM2, CT45A1, KAT6A, CCS, SHISA2, KIF3C, BLTP1, BCS1L, KDM1A, PCDHB8, COL12A1, LSM11, HMGA2, NPAS3, OR2D2, CSMD3, MTURN, OR1C1, DONSON, TAMALIN, FBXO22, KRT4, EPHB4, FAM3D, WNT9B, CDHR3, ZNF280B, TMEM59L, LRWD1, DST, RMDN2, PRCP, ATG16L2, LAMB1, ICOSLG, FBXO21, USP6, PGLYRP4, ARPP21, C12orf42, HOXB13, FLRT1, MFSD12, IMPG1, OR4C3, EPHB1, SLAIN2, AADAC, PRUNE2, ADAMTS15, CLCA4, CACNG6, PHACTR2, C2CD3, NOTCH1, LARP1B, CFH, BTBD2, ZNF100, GEMIN5, NEO1, LMBR1, KSR1, MDN1, IQCK, PDXK, PKLR, EPPIN, VIPR1, ADA2, MYO1H, CD84, ZNF667, CLASP1, CYREN, OR10G2, CHGB, CALCR, CDKN1A, TRIM58, HECW2, HLA-DPA1, IRAK3, OR6C3, MATCAP2, EXPH5, NTM, BMP3, IPO5, TRPC4, PPP1R14C, GRHL1, PLCD3, SPTA1, EPHA3, SLC5A5, MPST, CD2AP, DDX6, CCNP, PIP4P2, PCDHB7, RPL21, VEGFA, CRYBB2, HMGCR, B3GNT3, TRPM8, LIG3, SERBP1, CBX6, PKHD1L1, LTF, SAMD12, OASL, ITCH, CRB1, PRDM16, KIRREL1, RUNDC1, UBXN4, ANK3, TYW5, CRP, SCML2, GNPTAB, WT1, BPIFB1, LENG8, TPH2, NBEA, FPR3, AFF2, BCL7B, CCDC25, AMBN, COPZ1, CLXN, PDZRN4, RSBN1, GZMA, HNRNPLL, OR51A4, SLC39A10, EPN2, ATP12A, KCNA3, TAFA1, FDFT1, GRAMD1C, RUBCNL, DNAJB9, OR4A5, CD1E, CHD8, CTSK, CDC40, MMP28, PCDHAC2, CLCN1, UGT2B10, NEK5, SGK3, VAC14, STRIP2, ITIH1, THEM5, ITGB1BP1, CGNL1, COL1A1, TRANK1, PCDHGA8, CHST8, RCOR2, CCDC81, COMMD4, TRIM55, GLB1L2, POPDC1, RIMBP2, RAB23, MXRA5, CASKIN1, RDM1, DPPA2, LRRC18, UNC79, HBS1L, FGF5, ABCB11, NCAPH2, ECHDC1, SMNDC1, KSR2, ATP8B3, NWD1, MYO1A, SOX11, HTR2A, GLI1, RIF1, MAML2, UGT1A9, OR9Q1, ARAP1, GABRA6, IPO11, ALDH6A1, TTC22, SULT2B1, CSNK1G1, TBX15, GLMN, WRN, ATL2, RPSA, OR13F1, NUP210L, SLC12A6, OLFML2A, MBOAT1, TIMD4, CD86, BNIP5, UMODL1, HOXC13, UTP15, FZD6, CLIP3, MAGEC1, SLC5A1, ACSS3, OR5M9, A4GNT, LDLR, TTC7A, SLC28A1, RAP2A, DCAF6, CASR, CASS4, ZNF385A, COL1A2, GPN2, LSP1, OR1N1, SYNPO2, HBP1, PDE4DIP, PELI1, VARS1, SPATA16, HSPA14, NPHS1, MSR1, LSG1, OR4N2, XCR1, AGMAT, RBM25, H6PD, FPGT, MPPED2, CR1, INO80D, APLNR, RTL6, SULF2, DHX37, ZDHHC15, NOTCH3, WDR17, IFT43, STAT6, TMC3, GPRIN2, PYGL, CASK, WAS, SLC1A6, TRAT1, ZNF831, CACNA1B, MOSMO, DVL2, ARL6IP6
